Gene lists read by software from the paper's tables and supplementary files (Rummagene). Names were converted to human gene symbols, whatever the organism studied; row order is not kept.

Genes (13): ACVR1C, CCNJ, CPEB3, DTX4, INO80D, LBH, LCOR, LIN28A, NIPAL4, PLAGL2, POU2F1, VANGL2, ZNF652
Column: elife-27872-fig3-data1.docx-0-Symbol
Caption: it has the highest aggregate context score (Grimson et al., 2007) within this group (**Figure 3—source data 1**)  Common target genes of the conserved mRNA targets of let-7, miR-125 and miR-128.(Descending order of aggregate context scores)

Paper: PMC5606845
